Paper: PMC10227137
Gene lists read by software from the paper's tables and supplementary files (Rummagene). Names were converted to human gene symbols, whatever the organism studied; row order is not kept.

Column: 43440_2023_478_MOESM2_ESM.docx-1-Protein; 43440_2023_478_MOESM1_ESM.docx-1-Protein
Caption: Supplementary file2 (DOCX 5343 KB)
Genes (7): DLG4 GABBR1 GAPDH GRIN1 GRIN2A GRIN2B SLC12A5
